Gene lists read by software from the paper's tables and supplementary files (Rummagene). Names were converted to human gene symbols, whatever the organism studied; row order is not kept.

Genes (15): ALK, APC, AR, ARID2, BAP1, BCOR, FANCC, FANCD2, FGFR4, MDM4, NOTCH2, PMS2, RAD51C, SDHA, ZNF217
Column: 345_2024_4783_MOESM2_ESM.docx-0-uncertain_significance

Genes (17): ARAF, ARID1B, ARID2, ATM, ATR, ATRX, AXIN1, AXIN2, BARD1, BIRC3, BRCA2, CDKN1B, EXO1, GRIN2A, KMT2C, SETBP1, ZNF217
Column: 345_2024_4783_MOESM2_ESM.docx-0-likely_benign_benign

Paper: PMC10884127
